Paper: PMC8042001 (part 2 of 2)
Gene lists read by software from the paper's tables and supplementary files (Rummagene). Names were converted to human gene symbols, whatever the organism studied; row order is not kept.

Column: 41467_2021_22300_MOESM9_ESM.xlsx-C15-C15_marker_gene
Caption: T cell clustering analysis for TNBC2–6 patients was described in Supplementary Results, Supplementary Data **6,**  Supplementary Data 6
Genes (108): ADAR APOL6 ARID5A BST2 CCL5 CDC42EP3 CDKN1A CHMP5 CHST12 CIMAP1B CMPK2 CXCL13 DDX60 DDX60L DNAJB6 DRAP1 EIF2AK2 ELF1 EPSTI1 ETV3 ETV7 FAM177A1 GBP1 GBP4 GBP5 HAUS3 HELB HELZ2 HERC5 HSH2D IFI16 IFI35 IFI44 IFI44L IFI6 IFIH1 IFIT1 IFIT2 IFIT3 IFIT5 IFITM1 IFITM2 IFITM3 IRF7 ISG15 ISG20 LAP3 LGALS9 LTA LY6E MX1 MX2 NEDD9 NFKBIZ NMI NT5C3A OAS1 OAS2 OAS3 OASL PARP10 PARP12 PARP14 PARP9 PHF11 PLAAT4 PLSCR1 PMAIP1 PPM1K PSMB9 PTGER4 RHEBL1 RIGI RNF149 RNF19A RNF213 RSAD2 RTP4 S100A11 SAMD9 SAMD9L SAMSN1 SAT1 SHFL SLFN5 SP100 SP110 SP140 SPATS2L STAT1 STAT2 TAP1 TAPBP TMEM123 TMEM140 TNF TNFAIP3 TNFSF10 TRAFD1 TRIM21 TRIM22 TYMP UBE2L6 USP18 XAF1 ZBP1 ZC3HAV1 ZNFX1

Column: 41467_2021_22300_MOESM12_ESM.xlsx-Fig4D-Unnamed_17; 41467_2021_22300_MOESM12_ESM.xlsx-FigS14C-FigS14C_Cell_percentage_for_clustering_analysis_before_z-score_scaled
Genes (9): C12orf57 C2 C3 C4A C5 C6 C7 C9 SUPT20H

Column: 41467_2021_22300_MOESM12_ESM.xlsx-FigS27-T_cell_cluster_ID; 41467_2021_22300_MOESM12_ESM.xlsx-FigS29-FigS29_upper_panel
Genes (10): C12orf57 C2 C3 C4A C5 C6 C7 C9 PLAC8 SUPT20H

Column: 41467_2021_22300_MOESM5_ESM.xlsx-Bmem-Bmem_marker_gene
Caption: To further dissect the cellular diversity of infiltrated B cells in TNBC, we analyzed **2**  Supplementary Data 2
Genes (84): ACP5 ACTG1 AHNAK AIM2 ARHGAP24 ARL6IP5 ARPC1B B2M BANK1 CAPG CAPN2 CCDC50 CD1C CD24 CD27 CD48 CD70 CD82 CD99 CDC42EP3 CHCHD10 CIB1 CLIC1 CNPY3 COTL1 CPNE5 CRIP1 CTSH DNAJB1 DOK3 DYNLL1 EEIG1 FCRL2 GAPDH GPR183 GSTK1 HIGD2A HLA-A HSPA1B HSPA8 HSPB1 ID3 IFITM1 IFITM2 ITGB1 KCNN4 KLF6 KLK1 LDHB LGALS1 LSP1 LTB MS4A1 NCF4 NCR3 NEK6 NLRC5 PKM PLP2 PSMB9 RAB31 RAC2 RESF1 RHEX RHOB RILPL2 RPS14 RPS29 S100A10 S100A4 S100A6 SAMSN1 SCIMP SMARCB1 SMIM14 SOD1 SSPN TCF4 TLR10 TNF TNFRSF13B TOMM7 VIM VOPP1

Column: 41467_2021_22300_MOESM5_ESM.xlsx-Naive_B-Naive_B_marker_gene
Caption: To further dissect the cellular diversity of infiltrated B cells in TNBC, we analyzed **2**  Supplementary Data 2
Genes (135): ABCG1 ADK AFF3 APLP2 ARL4A ARRDC2 ATF7IP BACH2 BCL7A BEX4 BIRC3 BLOC1S2 BTG1 BTLA BZW1 C12orf57 C1orf162 CALHM6 CAMK2D CCND3 CCR7 CD200 CD22 CD37 CD55 CD69 CD72 CD79A CD79B CD83 CDCA7L CHPT1 CLEC2B CLEC2D CLMB COL19A1 CXCR4 CYTIP DBI DDIT3 DGKD DTNBP1 DUSP1 EAF2 EIF1B EIF2AK3 FAM3C FCER2 FCMR FCRL1 FOS FOXP1 GABPB1 GALNT2 H1-10 H1-2 HIF1A HLA-DQA1 HLA-DQB1 HNRNPA3 HVCN1 IGLL5 IL21R IL4R IRF8 ITM2B ITPR1 JUN KHDRBS2 LAIR1 LAPTM5 LTA4H LYN LYST MARCKSL1 MEF2C NCF1 NFKB1 NFKBID NIBAN3 NSD3 NUP58 PCDH9 PELI1 PHACTR1 PIK3IP1 PIM3 PLEKHA2 PLEKHG1 PLPP5 PNRC1 RAB30 RBM38 RCN2 RCSD1 REL RFTN1 RHOH RNASE6 RP9 RPL18A RUBCNL SARAF SATB1 SEC62 SELL SESN1 SESTD1 SIPA1L1 SKAP1 SLC2A3 SLC38A1 SMAP2 SNX2 SNX29 SNX9 SSBP2 SSH2 ST3GAL1 STK17A TAGAP TCL1A TCTN1 TLE5 TMEM123 TSPAN13 TUBA1A VPS37B WDR74 WHAMM YBX3 ZCCHC7 ZFP36L1 ZNF318 ZNF331

Column: 41467_2021_22300_MOESM5_ESM.xlsx-Plasma_B-Plasma_B_marker_gene
Caption: To further dissect the cellular diversity of infiltrated B cells in TNBC, we analyzed **2**  Supplementary Data 2
Genes (166): ABCB9 ACADVL ADA2 ANKRD28 AQP3 ARFGAP3 ARSA ATF4 ATF5 ATOX1 B4GALT3 BIK C12orf75 CALR CANX CCDC167 CCPG1 CD27 CD38 CD59 CDK2AP2 CFLAR CHPF CLPTM1L COPE COX5A CRELD2 DAD1 DDOST DENND1B DERL3 DNAJB11 DNAJB9 DNAJC1 DNAJC3 DNM2 DSTN EDEM1 ELL2 ERLEC1 ERN1 FKBP11 FKBP2 FNDC3A FNDC3B GAS6 GLRX GMPPB GOLGB1 GORASP2 GSTP1 H1-10 HCST HDLBP HERPUD1 HM13 HSP90B1 HSPA5 HYOU1 IDH2 IFI27L2 IFI6 IGLL5 IRF4 ISG20 ISOC2 ITM2C JCHAIN JSRP1 KDELR1 KDELR2 KLF13 KRTCAP2 LGALS1 LGALS3 LIME1 LMAN1 LMAN2 MAN1A1 MANF MEI1 MIF MLEC MRPS24 MYDGF MYO1D MZB1 NANS NDUFA1 NHERF1 NT5DC2 NUCB2 OGT OSTC P4HB PABPC4 PDIA4 PDIA6 PDK1 PHPT1 PIM2 PLAAT2 PPIB PRDM1 PRDX4 PRDX5 PREB RABAC1 ROMO1 RPN1 RPN2 RPS27L RRBP1 SDC1 SDF2L1 SEC11C SEC14L1 SEC24D SEC61A1 SEC61B SEC61G SEL1L SELENOS SEMA4A SIL1 SLAMF7 SLC17A9 SLC1A4 SLC3A2 SLC44A1 SPAG4 SPATS2 SPCS1 SPCS2 SPCS3 SRGN SRM SRPRA SRPRB SSR1 SSR3 SSR4 ST6GALNAC4 SUB1 SURF4 TECR TENT5C TMED10 TMED9 TMEM208 TMEM258 TMEM59 TNFRSF17 TP53INP1 TRAM1 TRIB1 TXN TXNDC11 TXNDC15 TXNDC5 UBE2J1 UQCRQ WARS1 XBP1 ZBP1 ZNF706

Column: 41467_2021_22300_MOESM5_ESM.xlsx-CD14_B-CD14_marker_gene
Caption: To further dissect the cellular diversity of infiltrated B cells in TNBC, we analyzed **2**  Supplementary Data 2
Genes (658): A2M AAK1 ABCA1 ABHD12 ABI3 ABRACL ACP2 ACSL1 ACTB ACTG1 ACTN1 ADA2 ADAM9 ADAP2 ADGRE2 ADM AGPAT2 AGTRAP AHR AIF1 AKR1A1 ALDH2 ALDOA ANAPC11 ANPEP ANXA1 ANXA2 ANXA5 AOAH AP1S2 AP2S1 APLP2 APOC1 APOE ARAP1 ARF3 ARHGAP18 ARL8B ARPC1B ARPC2 ARPC5 ARRB2 ASAH1 ASGR1 ATF3 ATF5 ATG3 ATOX1 ATP5F1C ATP5F1E ATP5MC3 ATP5MF ATP5MJ ATP5MK ATP5PD ATP5PF ATP6AP1 ATP6AP2 ATP6V0B ATP6V0C ATP6V0D1 ATP6V0E1 ATP6V1B2 ATP6V1F BAG3 BANF1 BCL2A1 BHLHE40 BID BLVRA BLVRB BNIP3L BRI3 BRK1 BST1 BST2 C19orf38 C1QA C1QB C1QC C1orf162 C1orf54 C3AR1 C5AR1 CALM1 CALM2 CALM3 CALR CAMK1 CAPG CAPZA2 CAPZB CARD16 CASP1 CBR1 CCDC88A CCL2 CCL3 CCL3L3 CCL4 CCL4L2 CCR1 CD14 CD151 CD163 CD300A CD302 CD33 CD36 CD4 CD59 CD63 CD68 CD81 CD86 CD9 CD99 CDKN1A CEBPB CEBPD CFD CFL1 CFLAR CFP CIAO2B CIMAP1B CISD2 CITED2 CKLF CKS2 CLEC2B CLEC4A CLEC4E CLEC7A CLIC1 CLTA CMTM3 COMT COPE COPS9 COTL1 COX5A COX5B COX6B1 COX7B COX8A COXFA4 COXFA4L3 CPPED1 CPVL CREB5 CREG1 CRTAP CSF1R CSF3R CST3 CSTA CSTB CTSA CTSB CTSC CTSD CTSH CTSL CTSS CTSZ CXCL16 CXCL2 CXCL3 CXCL8 CYBA CYBB CYFIP1 CYSTM1 DAB2 DAPK1 DBI DBNDD2 DMXL2 DOK2 DPYD DRAM1 DRAP1 DSE DSTN DUSP23 DUSP3 DUSP6 DYNLL1 DYNLT1 EFHD2 EHBP1L1 EHD4 EIF4EBP1 ELOB EMILIN2 ENG ENO1 ENY2 EPSTI1 ERN1 ETS2 ETV6 F13A1 FABP5 FBP1 FCER1G FCGR1A FCGR2A FCGR3A FCGRT FCN1 FERMT3 FGL2 FGR FKBP15 FKBP1A FKBP2 FLNA FLOT1 FN1 FNDC3B FOLR2 FOSL2 FPR1 FPR3 FRMD4B FTH1 FTL FUCA1 FYB1 G0S2 GAA GABARAP GABARAPL1 GADD45B GAPDH GBP1 GBP2 GIMAP1 GIMAP4 GIMAP7 GK GLA GLIPR1 GLIPR2 GLMP GLRX GLUD1 GLUL GMFG GNA15 GNAI2 GNAS GNB2 GNG10 GNG5 GNPDA1 GNPTG GNS GPNMB GPR137B GPR34 GPX1 GPX4 GRINA GRN GSN GSTO1 GSTP1 GTF2H5 GUK1 GUSB H2AJ H2AZ1 H2AZ2 H3-3A HAVCR2 HBEGF HCFC1R1 HCK HCST HEBP1 HEXA HEXB HEXIM1 HK3 HM13 HMOX1 HNMT HSBP1 HSP90AA1 HSPA1A HSPA1B HSPA5 HSPB1 ICAM1 ID2 IDH1 IER3 IFI27L2 IFI30 IFI6 IFIT3 IFITM3 IFNGR1 IGSF6 IL17RA IL18 IL1B IL1RN IL6R IQGAP2 IRF7 ISG15 ITGAX ITGB2 ITM2B IVNS1ABP JAML JOSD2 JPT1 KCTD12 KDELR1 KLF10 KLF4 LACTB2 LAIR1 LAMP2 LAMTOR1 LAMTOR2 LAMTOR4 LAP3 LCP1 LCP2 LDHA LGALS1 LGALS2 LGALS3 LGALS3BP LGALS9 LGMN LILRA5 LILRB2 LILRB3 LILRB4 LIMS1 LIPA LITAF LMNA LPAR6 LRMDA LRP1 LRRC25 LST1 LTBR LY96 LYZ MACROH2A1 MAF MAFB MAFF MAP3K8 MARCKS MCOLN1 MCTP1 MERTK MFSD1 MGAT1 MGAT4A MGLL MGST2 MGST3 MICOS10 MID1IP1 MIDN MILR1 MKNK1 MMP24OS MNDA MPEG1 MPP1 MRC1 MRPL41 MS4A4A MS4A6A MS4A7 MSR1 MT1E MT1G MTHFD2 MTLN MXD1 MYDGF MYL12B MYL6 MYO1F MYO9B NAA38 NABP1 NAGA NAGK NAIP NAMPT NANS NBPF19 NCF2 NCOA4 NDUFA1 NDUFA2 NDUFA3 NDUFB1 NDUFB2 NDUFB3 NDUFB4 NDUFB7 NDUFC1 NDUFS5 NDUFS6 NDUFV3 NECTIN2 NENF NEU1 NFKBIZ NICOL1 NINJ1 NLRP3 NOP10 NPC2 NPL NQO2 NR4A3 NRP1 NUCB1 NUP214 NXF1 OAZ1 OAZ2 OSCAR OST4 OTULINL P4HB PAK1 PCBD1 PDK4 PDXK PFKFB3 PFN1 PGAM1 PGD PHACTR1 PHLDA2 PHPT1 PICALM PILRA PKM PLA2G7 PLAU PLAUR PLBD1 PLD3 PLEK PLEKHB2 PLEKHO1 PLIN2 PLK3 PLSCR1 PLTP PLXDC2 PLXNB2 PLXND1 PNP POLR2L POMP PPIB PPIF PPT1 PRDM1 PRDX1 PRDX3 PRELID1 PSAP PSMA6 PSMA7 PSMB3 PSME2 PTAFR PTGER4 PTGS2 PTMS PTPRE PTTG1IP PYCARD PYGL QKI RAB10 RAB13 RAB20 RAB31 RAB32 RAB5C RAB5IF RAC1 RAP2B RASSF4 RBKS RBM47 RBMS1 RBPJ RBX1 RENBP RGCC RGS1 RGS10 RGS2 RHOC RHOG RNASE1 RNASEK RNF130 RNF144B RNF149 RNF181 RNF19B RNF213 RNH1 ROMO1 RPS27L RRBP1 RTN3 RTN4 RUNX1 S100A10 S100A11 S100A4 S100A6 S100A8 S100A9 SAMHD1 SAMSN1 SAT1 SCARB2 SCO2 SDCBP SDF2L1 SEC11A SEC61G SECTM1 SELENOP SELENOW SERF2 SERPINA1 SERPINB1 SERPINB6 SERPING1 SERTAD1 SGK1 SH3BGRL3 SH3BP2 SIGLEC1 SIRPA SLC11A1 SLC15A3 SLC16A3 SLC31A2 SLC37A2 SLC38A2 SLC3A2 SLC43A2 SLC7A7 SLC8A1 SLCO2B1 SMCO4 SNX6 SOCS3 SOD2 SOX4 SPHK1 SPI1 SPP1 SPRED1 SRA1 SRGN SSR3 STAB1 STMN1 STMP1 STOM STX11 STXBP2 SULT1A1 TALDO1 TBXAS1 TENT5A TFEC TGFBI THEMIS2 TIMM8B TIMP1 TIMP2 TKT TLN1 TLR4 TMEM14C TMEM167A TMEM176A TMEM176B TMEM219 TMEM258 TMSB10 TMSB4X TNF TNFAIP2 TNFAIP3 TNFRSF1A TNFRSF1B TNFSF10 TNFSF13 TNFSF13B TPI1 TPM4 TREM1 TREM2 TRIB1 TSPAN4 TSPO TTYH3 TUBA1B TUBA1C TWF2 TXN TXNDC17 TYMP TYROBP UBE2L6 UBL5 UBXN11 UPP1 UQCR10 UQCR11 UQCRQ VAMP5 VAMP8 VCAN VIM VMP1 VSIG4 VSIR WARS1 XBP1 YIF1B YWHAE YWHAH ZEB2 ZFAND5 ZFHX3 ZNF385A ZYX

Column: 41467_2021_22300_MOESM6_ESM.xlsx-C1-C1_marker_gene
Caption: At higher resolution, unsupervised clustering further separated 86**3**  Supplementary Data 3
Genes (180): ABCG1 ADK AFF3 ALG13 APLP2 ARL4A ARRDC2 ATF7IP BACH2 BCAS2 BCL10 BCL7A BEX4 BIN2 BIRC3 BLOC1S2 BTG1 BTG2 BTLA BZW1 C12orf57 C1orf162 CALHM6 CAMK2D CCND3 CCR7 CD200 CD22 CD37 CD55 CD69 CD72 CD79B CD83 CDC42SE1 CDCA7L CLEC2B CLEC2D CLMB CNTNAP2 COL19A1 CSRNP1 CXCR4 DDIT3 DDX5 DGKD DNAJB9 DUSP1 EAF2 EGR1 EIF1 EIF1B EIF2AK3 EIF4A1 FCER2 FCMR FCRL1 FNIP1 FOS FOSB FOXP1 GABPB1 GUCD1 H1-10 H1-2 HBP1 HIF1A HLA-DQA1 HLA-DQA2 HLA-DRB1 HLA-DRB5 HNRNPA0 HNRNPA2B1 HNRNPA3 HVCN1 IER2 IGLL5 IL4R IL6ST IRF8 ITM2B ITPR1 JUN JUNB JUND KHDRBS2 KLHL24 LAIR1 LAPTM5 LTA4H LYST MACROD2 MAPK1IP1L MAPRE2 MARCHF3 MEF2C MT1X MYADM MYLIP N4BP2L1 NCF1 NFKB1 NFKBIA NFKBIZ NIBAN3 NR4A1 NSD3 NSMCE3 NUP58 OSER1 P2RY8 PAPOLA PCDH9 PHACTR1 PLEKHA2 PLPP5 PMAIP1 PNPLA8 PNRC1 POMP PPP1R10 PPP1R15A PTCH2 PTP4A1 RAB30 RBBP6 RBM38 RCSD1 REL RHOH RNASE6 RP9 RPA3 RUBCNL SARAF SATB1 SEC62 SELENOF SELENOK SELL SERTAD1 SERTAD3 SESN1 SESTD1 SH3BP2 SKAP1 SLC25A5 SLC2A3 SLC30A1 SLC38A1 SMAP2 SNX2 SNX29 SNX9 SP140L SRSF5 SSBP2 ST3GAL1 TAGAP TCL1A TCTN1 TLE5 TMEM107 TMEM123 TRA2B TSPAN13 TUBA1A TUBA1B USP12 VPS37B WDR74 YBX3 YPEL5 ZBTB1 ZCCHC7 ZFP36 ZNF10 ZNF318 ZNF331 ZNF669

Column: 41467_2021_22300_MOESM6_ESM.xlsx-C2-C2_marker_gene
Caption: At higher resolution, unsupervised clustering further separated 86**3**  Supplementary Data 3
Genes (65): ADK AFF3 APLP2 ARID5A BACH2 BLOC1S2 BTG1 C1orf162 CAMK2D CCR7 CD200 CD37 CD55 CD69 CD72 CD83 CHPT1 CLEC2B CLEC2D CLMB COL19A1 CXCR4 CYTIP EIF1B FCER2 FCRL1 FOXP1 GALNT2 HIF1A HLA-DQB1 HVCN1 IL21R IL4R LAIR1 LAPTM5 LYN LYST MEF2C NIBAN3 PHACTR1 PIK3IP1 PIM3 PLEKHG1 PLPP5 RAB30 RCN2 RFTN1 RHOH RPL18A RPS19 RUBCNL SARAF SIPA1L1 SKAP1 SNX29 SNX9 STK17A TAGAP TCL1A TMEM123 TSPAN13 VPS37B WHAMM YBX3 ZFP36L1

Column: 41467_2021_22300_MOESM6_ESM.xlsx-C3-C3_marker_gene
Caption: At higher resolution, unsupervised clustering further separated 86**3**  Supplementary Data 3
Genes (16): BTG1 CCR7 CD69 CD83 CITED2 CXCR4 DNAJB1 DUSP1 FOS GADD45B IER5 JUN JUND KDM6B NFKBIA REL

Column: 41467_2021_22300_MOESM6_ESM.xlsx-C4-C4_marker_gene
Caption: At higher resolution, unsupervised clustering further separated 86**3**  Supplementary Data 3
Genes (32): ARHGAP24 CD70 CYCS DNAJB1 DUSP1 DUSP2 EGR1 FOSB GADD45B GPR183 H3-3B HSP90AA1 HSP90AB1 HSPE1 IRF1 JUN JUNB KLF6 MT1F MT1X MT2A NR4A1 NR4A2 PMAIP1 PPP1R15A SLC2A3 SLC30A1 TNF TNFSF9 UBC ZFP36 ZFP36L2

Column: 41467_2021_22300_MOESM6_ESM.xlsx-C5-C5_marker_gene
Caption: At higher resolution, unsupervised clustering further separated 86**3**  Supplementary Data 3
Genes (110): ADGRE5 ALOX5AP ARL4D ATP6V0E1 B4GALT1 BCAS2 CD19 CD72 CD74 CD79A CD84 CIB1 CLEC2D COTL1 CRIP1 CSGALNACT1 CYTH4 DAPP1 DBNL DNAJB4 DUSP2 EGR1 EMP3 EZR FCGR2B FCMR FCRL2 FCRL3 FCRL5 FCRLA FGR GABARAPL2 GRN H3-3B HCK HLA-DPA1 HLA-DPB1 HLA-DQA2 HLA-DRB1 HLA-DRB5 HSPB1 IDI1 IER2 IFT57 IL10RA ITGB2 ITM2C JUN JUNB JUND KLF2 KLF6 KLK1 LBH LGALS1 LILRA4 LILRB1 LITAF LY6E MACROD2 MCL1 MEF2A MIDN MS4A1 MT1E MT1F MT1X MT2A MTSS1 NR4A1 NR4A2 OAS1 PCDH9 PIKFYVE PIP5K1B PLAC8 PLD4 PLEK POU2F2 PPP1R14A PPP1R15A PRR13 PSAP PTP4A1 RGS2 RHOA RHOB RIN3 RNF141 SAT1 SEMA4B SERTAD3 SH3BGRL3 SLC2A3 SLC30A1 SNX3 SPINT2 SRGN SYK TENT5A TNFRSF1B TSC22D3 TSPAN3 TUBB6 UCP2 YWHAH ZBTB32 ZEB2 ZFP36 ZNF331

Column: 41467_2021_22300_MOESM6_ESM.xlsx-C6-C6_marker_gene
Caption: At higher resolution, unsupervised clustering further separated 86**3**  Supplementary Data 3
Genes (37): AHNAK CD1C CD82 COTL1 CRIP1 CRIP2 CSGALNACT1 DUSP2 GPR183 KLF6 KLK1 LGALS1 MT-ATP6 MT-ATP8 MT-CO1 MT-CO2 MT-CYB MT-ND1 MT-ND2 MT-ND3 MT-ND4 MT-ND4L MT1E MT1X MT2A NBPF14 NXPH4 PLAC8 PLD4 PPP1R14A RHEX S100A4 S100A6 SPIB TNFRSF13B TRAF4 VOPP1

Column: 41467_2021_22300_MOESM6_ESM.xlsx-C7-C7_marker_gene
Caption: At higher resolution, unsupervised clustering further separated 86**3**  Supplementary Data 3
Genes (60): ACP5 AIM2 ALOX5 ARHGAP15 ARHGAP24 ARL6IP5 B2M CCDC50 CCR6 CD1C CD24 CD82 DDX17 DOK3 EML4 EPSTI1 FADS3 FCRL2 GRN HLA-F ID3 IFI44L IFITM1 IFITM2 LBH LUC7L3 MS4A1 N4BP2L2 PARP15 PAXX POLD4 PSMB9 PURA QRSL1 RAC2 RALGPS2 RESF1 RHEX RIC3 RSRP1 SEPTIN1 SEPTIN6 SIT1 SMARCB1 SMIM14 SP140 STAT1 SYK TCF4 TGFBR2 TLR10 TNFAIP8 TNFRSF13B TRANK1 TRIM22 TTC14 TXNIP VPREB3 WDFY1 XAF1

Column: 41467_2021_22300_MOESM6_ESM.xlsx-C8-C8_marker_gene
Caption: At higher resolution, unsupervised clustering further separated 86**3**  Supplementary Data 3
Genes (19): AIM2 BTNL9 COCH EEF1B2 LTB NEK6 PDE4D RPL27A RPL38 RPLP1 RPS12 RPS14 RPS18 RPS25 SCIMP SSPN TEX9 TXNIP UQCRB

Column: 41467_2021_22300_MOESM6_ESM.xlsx-C9-C9_marker_gene
Caption: At higher resolution, unsupervised clustering further separated 86**3**  Supplementary Data 3
Genes (84): ABHD5 ACTG1 ADRB2 ANKRD37 ARL4D ATF4 BAG3 BRD2 CACYBP CDKN1A CITED2 DDIT4 DNAJA1 DNAJB1 DNAJB4 DUSP1 DUSP2 DYNLL1 EGR1 EIF4A3 ERN1 FOS FOSB FTL FUS GADD45B GLA H2AX H2BC18 H3-3B H4C2 H4C8 HEXIM1 HSP90AA1 HSP90AB1 HSPA1A HSPA1B HSPA6 HSPA8 HSPB1 HSPD1 HSPE1 HSPH1 ID3 IER2 IER5 JUN JUNB KLF2 LRIF1 MRPL18 NABP1 NR4A1 PLK2 PNP PPP1R10 PPP1R15A RGS16 RGS2 RPLP1 RPS14 RPS18 RPS20 RPS25 RSRP1 SERTAD1 SMIM14 SNAI1 SOCS1 SQSTM1 SRSF2 SRSF3 SRSF7 TCP1 TNF TNFSF9 TPI1 TUBA1A TUBB4B UBB UBC UBE2S YME1L1 ZNF296

Column: 41467_2021_22300_MOESM6_ESM.xlsx-C10-C10_marker_gene
Caption: At higher resolution, unsupervised clustering further separated 86**3**  Supplementary Data 3
Genes (129): ACP5 ACTB ACTG1 AHNAK AIM2 ANXA2 ANXA4 ANXA6 AP1S2 ARHGDIB ARL6IP5 ARPC1B ARPC2 ARPC5L ATP2B1 BAIAP3 BIN2 BLK C12orf75 CALM1 CAPG CAPN2 CAPZB CCDC167 CD27 CD52 CD53 CD80 CD82 CD86 CD99 CLIC1 COCH CORO1A COTL1 CPNE5 CRACR2B CRIP1 CRIP2 CTSA CTSH DYNLL1 EBI3 EVI2B FAS FLNA GAPDH GRAMD1C GSN GSTK1 HCST HIPK2 HLA-A HOPX HSH2D HSPA8 ITGB1 ITGB2 ITGB7 JPT1 KYNU LGALS1 LSP1 LTB LYPLAL1 MICU2 MYL12A MYO1G NCOR2 NCR3 NEK6 NICOL1 NME2 NT5E NUDT4 PAG1 PBXIP1 PDE4D PFN1 PIK3R5 PITPNC1 PLEK PLP2 PPA1 PPP1R18 PRELID1 PTPN6 PYCARD R3HDM4 RAB31 RAC2 RNH1 S100A10 S100A4 S100A6 SCIMP SH3BGRL3 SLC75A1 SMAGP SND1 SSPN SUB1 TAGLN2 TESC TEX9 TKT TLE5 TMEM156 TMSB10 TMSB4X TNFRSF13B TPI1 TPM3 TUBB TUBB4B TXN TYMP UBE2I UBE2J1 UBE2N UBXN11 UQCRH VASP VIM YWHAB ZBTB38 ZFAND6 ZNF296 ZYX

Column: 41467_2021_22300_MOESM6_ESM.xlsx-C11-C11_marker_gene
Caption: At higher resolution, unsupervised clustering further separated 86**3**  Supplementary Data 3
Genes (167): ABCB9 ACADVL ADA2 ANKRD28 AQP3 ARFGAP3 ARSA ATF4 ATF5 ATOX1 AURKAIP1 B4GALT3 BIK CALR CANX CCDC167 CCPG1 CD27 CD38 CD59 CDK2AP2 CFLAR CHPF CLPTM1L COL18A1 COPE COX5A CRELD2 CTSD DAD1 DDOST DERL3 DNAJB11 DNAJB9 DNAJC1 DNAJC3 DNM2 DSTN EDEM1 ELL2 ERLEC1 ERN1 FKBP11 FKBP2 FNDC3A FNDC3B GAS6 GLRX GMPPB GOLGB1 GORASP2 GSTP1 H1-10 HCST HDLBP HERPUD1 HM13 HSP90B1 HSPA5 HYOU1 IDH2 IFI27L2 IFI6 IGLL5 IRF4 ISG20 ISOC2 ITM2C JCHAIN JSRP1 KDELR1 KDELR2 KLF13 KRTCAP2 LGALS1 LGALS3 LIME1 LMAN1 LMAN2 MAN1A1 MANF MEI1 MIF MLEC MRPS24 MTHFD2 MYDGF MYO1D MZB1 NANS NHERF1 NUCB2 OGT OSTC P4HB PABPC4 PDIA4 PDIA6 PDK1 PHPT1 PIM2 PLAAT2 PPIB PRDM1 PRDX4 PRDX5 PREB PSAP RABAC1 ROMO1 RPN1 RPN2 RPS27L RRBP1 SDC1 SDF2L1 SEC11C SEC14L1 SEC24D SEC61A1 SEC61B SEC61G SEL1L SELENOM SELENOS SEMA4A SIL1 SLAMF7 SLC17A9 SLC1A4 SLC3A2 SLC44A1 SPAG4 SPATS2 SPCS1 SPCS2 SPCS3 SRGN SRM SRPRB SSR1 SSR3 SSR4 ST6GALNAC4 SUB1 SURF4 TECR TENT5C TMED10 TMED9 TMEM208 TMEM258 TMEM59 TNFRSF17 TP53INP1 TRAM1 TRIB1 TXN TXNDC11 TXNDC15 TXNDC5 UBE2J1 UQCRQ WARS1 XBP1 ZBP1 ZNF706

Column: 41467_2021_22300_MOESM6_ESM.xlsx-C12-C12_marker_gene
Caption: At higher resolution, unsupervised clustering further separated 86**3**  Supplementary Data 3
Genes (557): A4GALT ABRACL ACTB ACTG1 ACTR3 ACY3 ADA ADSL AHSA1 AICDA AK2 ALDH2 ALDOA ALOX5AP AMFR ANAPC11 ANAPC15 ANP32B AP2S1 APIP ARF5 ARHGDIB ARHGEF7 ARPC1B ARPC2 ARPC3 ARPC4 ARPC5 ARPC5L ASB13 ASB2 ATOX1 ATP5F1C ATP5F1E ATP5IF1 ATP5MC3 ATP5MF ATP5MG ATP5MJ ATP5PB ATP5PF ATP6V1D ATP6V1E1 ATP8A1 AURKAIP1 AURKB BANF1 BARD1 BASP1 BCAR3 BCAS4 BCL2L12 BCL6 BCL7A BFSP2 BID BIK BIRC5 BPNT1 BRD7 BRI3BP BRK1 BRWD1 C12orf75 CALM2 CALM3 CAMK1 CAP1 CAPZA1 CAPZB CARHSP1 CBX1 CBX3 CCDC124 CCDC126 CCDC167 CCDC28B CCDC69 CCDC88A CCNB1 CCNB2 CCT5 CCT8 CD19 CD22 CD38 CD53 CD72 CD81 CDC123 CDCA7 CDK2AP2 CDK6 CDKN2C CDKN3 CDV3 CENPF CENPK CENPM CENPN CENPU CENPW CEP57 CFL1 CHCHD1 CHCHD2 CHI3L2 CKS1B CKS2 CLEC2D CLN6 CLSPN CLTA CNN2 COA4 COMMD4 COMMD8 COPE COPS8 CORO1A COTL1 COX5A COX6A1 COX6B1 COX6C COX8A COXFA4 CPNE3 CPNE5 CR2 CSK CSTB CTPS2 CTSH CUX1 CYB5B DAAM1 DBI DCAF12 DCAF13 DCPS DEF8 DENND6B DESI2 DHFR DHRS9 DMAC1 DNASE1 DNMT1 DNTTIP1 DOK3 DSTN DTX1 DYNLL1 E2F5 EAF2 EBI3 EHMT1 EIF3I EIF3M EIF4E2 ELK3 ELL3 ELOB ELP6 EMC6 ENO1 ERH EXOSC4 EZH2 FABP5 FANCA FDPS FERMT3 FGD6 FIBP FKBP1A FKBP3 FUNDC1 FYTTD1 GAPDH GBP1 GCHFR GCNT2 GCSAM GET3 GGA2 GGCT GLRX GLRX3 GLS GMDS GMNN GNG10 GNG5 GON7 GOT2 GPR137B GPR160 GPR18 GRHPR GSTP1 GTSE1 GYPC H2AC13 H2AC14 H2AC4 H2AX H2AZ1 H2AZ2 H2BC9 H3-3A HACD2 HARS1 HAUS1 HCLS1 HDAC1 HDAC7 HDDC2 HDIP1 HELLS HLA-DMA HMCES HMGA1 HMGB1 HMGB2 HMGB3 HMGN1 HMGN2 HOPX HS2ST1 HSBP1 HSD17B10 HTR3A IFNLR1 IKBKE IL21R ILK IMP4 IRAG2 ISOC2 ITPA JPT1 KATNAL1 KCNK12 KIF20B KIFC1 KLHL6 KNL1 KPNA2 LAMTOR2 LAP3 LAT2 LBR LCK LCP1 LDHB LHFPL2 LIMS1 LMNB1 LMO2 LPIN1 LPP LPXN LRCH1 LSM2 LSM3 LSM4 LSM6 LSM8 LY75 LYPLA1 LYPLAL1 MACROH2A1 MAGEF1 MARCKSL1 MAST2 MBD2 MCM2 MCM4 MCM6 MCOLN2 MCTP2 MDFIC MDH1 MEF2B METAP2 MGLL MICOS10 MIF MKI67 MMADHC MND1 MOB1B MPG MRPL15 MRPL16 MRPL27 MRPL28 MRPL35 MRPL51 MRPL52 MRPS11 MRPS12 MRPS15 MRPS21 MRTFA MS4A1 MSH2 MSH6 MSI2 MTCH2 MTF2 MTHFD2 MTHFS MTMR14 MX1 MYBL1 MYBL2 MYL12A MYL6 MYL6B MYO1E NANS NDUFA12 NDUFA13 NDUFAB1 NDUFB2 NDUFB3 NDUFB6 NDUFC1 NDUFS6 NEIL1 NET1 NIBAN1 NIP7 NLK NME1 NSD1 NSD2 NSMCE1 NUBP1 NUDT1 NUDT21 NUGGC NUSAP1 NUTF2 OAZ1 ODC1 OGG1 ORC6 OSTC OTULIN PAG1 PAICS PARK7 PARP1 PCED1B PCLAF PCNA PDAP1 PDIA4 PDIA6 PDZD11 PFN1 PGAM1 PHF19 PHF5A PHF6 PHPT1 PITPNC1 PKM PLIN3 PMVK PNKP POLD4 POLR2G POLR3K POMP POP7 PPA1 PPIA PPM1G PPP1CA PPP1R14B PPP1R7 PPP4C PPP6R1 PRDX1 PRDX3 PRDX6 PRELID1 PRKCD PRKDC PRPSAP2 PSMA2 PSMA4 PSMA5 PSMA7 PSMB2 PSMB3 PSMB8 PSMD14 PTAFR PTPN7 PTTG1 PXK QPCT RABGAP1L RAC2 RAD51AP1 RAN RAP1A RAPGEF5 RASGRP3 RASL11A RASSF6 RBBP4 RBM6 RBX1 RCC2 RFC1 RFC2 RFTN1 RFXANK RGS10 RGS13 RHOA RMI2 RNASEH2A RNGTT ROMO1 RPA3 RPRD1B RRM2 RTRAF SAR1A SCARB1 SCP2 SEC14L1 SEC23IP SEC61B SEL1L3 SELENOH SEMA4A SEPHS2 SERF2 SERPINA9 SET SF3B6 SH2B2 SHCBP1 SIAH2 SIT1 SKA2 SKIC8 SLAMF1 SLBP SLC25A19 SLC25A5 SLC2A5 SLC7A6 SLIRP SLX9 SMARCA4 SMC2 SMC4 SMIM20 SMS SNRNP25 SNRPB SNRPD1 SNRPD3 SNRPE SNRPF SNX5 SOCS1 SORL1 SPATS2 SPINK2 SPRED2 SRP14 SRP9 SRSF3 STAC3 STAG3 STAP1 STMN1 STMP1 SUMO2 SUSD3 SYNE2 TACC1 TACC3 TAF12 TASOR2 TCEA1 TCL1A TERF2IP TFDP1 THOC7 TIFA TIMM10 TIMM13 TIMM8B TK1 TLN1 TMEM106C TMEM123 TMEM131L TMEM14A TMSB4X TOMM5 TOP1 TOP2A TOX TPGS2 TPM4 TPX2 TRABD TRAF1 TRAPPC1 TRAPPC2L TSPO TTF1 TUBB2A TXN2 TXNDC17 TXNL4A TYMS UBALD1 UBE2A UBE2C UBE2G1 UBE2I UBE2J1 UBE2L3 UBFD1 UHRF2 UQCR10 UQCRH UQCRQ VAMP8 VDAC1 VGLL4 VNN2 VPREB3 VPS25 WDR1 WEE1 XPNPEP1 YWHAB YWHAE ZFAND4 ZNF141 ZNF608 ZWINT

Column: 41467_2021_22300_MOESM6_ESM.xlsx-C13-C13_marker_gene
Caption: At higher resolution, unsupervised clustering further separated 86**3**  Supplementary Data 3
Genes (645): A2M AAK1 ABCA1 ABHD12 ABI3 ABRACL ACP2 ACSL1 ACTB ACTG1 ACTN1 ADA2 ADAM9 ADAP2 ADGRE2 ADM AGPAT2 AGTRAP AHR AIF1 AKR1A1 ALDH2 ALDOA ANAPC11 ANPEP ANXA1 ANXA2 ANXA5 AOAH AP1S2 AP2S1 APLP2 APOC1 APOE ARAP1 ARF3 ARHGAP18 ARL8B ARPC1B ARPC5 ARRB2 ASAH1 ASGR1 ATF3 ATF5 ATG3 ATOX1 ATP5F1C ATP5F1E ATP5MC3 ATP5MF ATP5MJ ATP5MK ATP5PD ATP5PF ATP6AP1 ATP6AP2 ATP6V0B ATP6V0C ATP6V0D1 ATP6V0E1 ATP6V1B2 ATP6V1F BAG3 BANF1 BCL2A1 BHLHE40 BID BLVRA BLVRB BNIP3L BRI3 BRK1 BST1 BST2 C19orf38 C1QA C1QB C1QC C1orf162 C1orf54 C3AR1 C5AR1 CALM1 CALM2 CALM3 CALR CAMK1 CAPG CAPZB CARD16 CASP1 CCDC88A CCL2 CCL3 CCL3L3 CCL4 CCL4L2 CCR1 CD14 CD151 CD163 CD300A CD302 CD33 CD36 CD4 CD59 CD63 CD68 CD81 CD86 CD9 CD99 CDKN1A CEBPB CEBPD CFD CFL1 CFLAR CFP CIMAP1B CISD2 CITED2 CKLF CKS2 CLEC2B CLEC4A CLEC4E CLEC7A CLIC1 CLTA CMTM3 COMT COPE COTL1 COX5A COX5B COX6B1 COX7B COX8A COXFA4 COXFA4L3 CPPED1 CPVL CREB5 CREG1 CRTAP CSF1R CSF3R CST3 CSTA CSTB CTSA CTSB CTSC CTSD CTSH CTSL CTSS CTSZ CXCL16 CXCL2 CXCL3 CXCL8 CYBA CYBB CYFIP1 CYSTM1 DAB2 DAPK1 DBI DBNDD2 DMXL2 DOK2 DPYD DRAM1 DRAP1 DSE DSTN DUSP23 DUSP3 DUSP6 DYNLL1 DYNLT1 EFHD2 EHBP1L1 EHD4 EIF4EBP1 ELOB EMILIN2 ENG ENO1 ENY2 EPSTI1 ERN1 ETS2 ETV6 F13A1 FABP5 FBP1 FCER1G FCGR1A FCGR2A FCGR3A FCGRT FCN1 FERMT3 FGL2 FGR FKBP15 FKBP1A FKBP2 FLNA FLOT1 FN1 FNDC3B FOLR2 FOSL2 FPR1 FPR3 FRMD4B FTH1 FTL FUCA1 FYB1 G0S2 GAA GABARAP GABARAPL1 GADD45B GAPDH GBP1 GBP2 GIMAP1 GIMAP4 GIMAP7 GK GLA GLIPR1 GLIPR2 GLMP GLRX GLUD1 GLUL GMFG GNAI2 GNAS GNB2 GNG10 GNG5 GNPDA1 GNPTG GNS GPNMB GPR137B GPR34 GPX1 GPX4 GRINA GRN GSN GSTO1 GSTP1 GTF2H5 GUK1 GUSB H2AJ H2AZ1 HAVCR2 HBEGF HCFC1R1 HCK HCST HEBP1 HEXA HEXB HEXIM1 HK3 HMOX1 HNMT HSBP1 HSP90AA1 HSPA1A HSPA1B HSPA5 HSPB1 ICAM1 ID2 IDH1 IER3 IFI27L2 IFI30 IFI6 IFIT3 IFITM3 IFNGR1 IGSF6 IL17RA IL18 IL1B IL1RN IL6R IQGAP2 IRF7 ISG15 ITGAM ITGAX ITGB2 ITM2B JAML JOSD2 JPT1 KCTD12 KDELR1 KLF10 KLF4 LACTB2 LAIR1 LAMP2 LAMTOR1 LAMTOR2 LAMTOR4 LAP3 LCP1 LCP2 LDHA LGALS1 LGALS2 LGALS3 LGALS3BP LGALS9 LGMN LILRA5 LILRB2 LILRB3 LILRB4 LIMS1 LIPA LITAF LMNA LPAR6 LRMDA LRP1 LRRC25 LST1 LTBR LY96 LYZ MACROH2A1 MAFB MAFF MAP3K8 MARCHF2 MARCKS MCOLN1 MCTP1 MERTK MFSD1 MGAT1 MGAT4A MGLL MGST2 MGST3 MICOS10 MID1IP1 MIDN MILR1 MMP24OS MNDA MPEG1 MPP1 MRC1 MRPL41 MS4A4A MS4A6A MS4A7 MSR1 MT1E MT1G MTHFD2 MTLN MXD1 MYDGF MYL12B MYL6 MYO1F MYO9B NAA38 NABP1 NAGA NAGK NAIP NAMPT NANS NBPF19 NCF2 NCOA4 NDUFA1 NDUFA2 NDUFA3 NDUFB1 NDUFB2 NDUFB3 NDUFB4 NDUFB7 NDUFC1 NDUFS5 NDUFS6 NDUFV3 NENF NEU1 NFKBIZ NICOL1 NINJ1 NLRP3 NOP10 NPC2 NPL NQO2 NR4A3 NRP1 NUCB1 NUP214 NXF1 OAZ1 OAZ2 OSCAR OST4 OTULINL P4HB PAK1 PCBD1 PDK4 PDXK PFKFB3 PFN1 PGAM1 PGD PHACTR1 PHLDA2 PHPT1 PICALM PILRA PKM PLA2G7 PLAU PLAUR PLBD1 PLD3 PLEK PLEKHB2 PLIN2 PLK3 PLSCR1 PLTP PLXDC2 PLXNB2 PLXND1 PNP POLR2L POMP PPIB PPIF PPT1 PRDM1 PRDX1 PRDX3 PRELID1 PSAP PSMA6 PSMA7 PSMB3 PSME2 PTAFR PTGER4 PTGS2 PTMS PTPRE PTTG1IP PYCARD PYGL QKI RAB13 RAB20 RAB31 RAB32 RAB5IF RAC1 RAP2B RASSF4 RBKS RBM47 RBPJ RBX1 RENBP RGCC RGS1 RGS10 RGS2 RHOC RHOG RNASE1 RNASEK RNF130 RNF144B RNF149 RNF181 RNF19B RNF213 RNH1 ROMO1 RPS27L RRBP1 RTN3 RTN4 RUNX1 S100A10 S100A11 S100A4 S100A6 S100A8 S100A9 SAMHD1 SAMSN1 SAT1 SCARB2 SCO2 SDCBP SDF2L1 SEC11A SEC61G SECTM1 SELENOP SELENOW SERF2 SERPINA1 SERPINB1 SERPINB6 SERPING1 SERTAD1 SGK1 SH3BGRL3 SH3BP2 SIGLEC1 SIRPA SLC11A1 SLC15A3 SLC16A3 SLC25A37 SLC31A2 SLC37A2 SLC38A2 SLC3A2 SLC43A2 SLC7A7 SLC8A1 SLCO2B1 SMCO4 SNX6 SOCS3 SOD2 SOX4 SPHK1 SPI1 SPP1 SPRED1 SRA1 SRGN SSR3 STAB1 STMN1 STMP1 STOM STX11 STXBP2 SULT1A1 TALDO1 TBXAS1 TENT5A TFEC TGFBI THEMIS2 TIMM8B TIMP1 TIMP2 TKT TLN1 TLR4 TMEM14C TMEM167A TMEM176A TMEM176B TMEM219 TMEM258 TMSB10 TMSB4X TNF TNFAIP2 TNFAIP3 TNFRSF1A TNFRSF1B TNFSF10 TNFSF13 TNFSF13B TPD52L2 TPI1 TPM4 TREM1 TREM2 TRIB1 TSPAN4 TSPO TTYH3 TUBA1B TUBA1C TWF2 TXN TXNDC17 TYMP TYROBP UBE2L6 UBL5 UBXN11 UPP1 UQCR10 UQCR11 UQCRQ VAMP5 VAMP8 VCAN VIM VMP1 VSIG4 VSIR WARS1 XBP1 YIF1B YWHAE YWHAH ZEB2 ZFAND5 ZFHX3 ZNF385A ZYX
